Paper: PMC6704634
Gene lists read by software from the paper's tables and supplementary files (Rummagene). Names were converted to human gene symbols, whatever the organism studied; row order is not kept.

Column: 12859_2019_Article_2944.nxml--Traget_mRNA
Caption: determined using the Bradford method, and western blot analysis was performed as described in [**3**]  Primer sequences for qPCRALDH4A1CKAP2LCLCA2EGFR allEGFR v1EGFR v4GALNSGAPDHHPRTMMP2ROCK1TPR
Genes (9): ALDH4A1 CKAP2L CLCA2 GALNS GAPDH HPRT1 MMP2 ROCK1 TPR

Column: 12859_2019_2944_MOESM2_ESM.xlsx-PredectionResultClass_c_csv-SYMBOL
Caption: target genes regulated by EGFR isoforms II-IV and not by other receptors (Additional file **2**)  Table S.1. Predicted genes belonging to simplified gene group c. (XLSX 411 kb)
Genes (2465): AAR2 AARS2 AASDH AASDHPPT ABCA2 ABCA7 ABCB6 ABCB9 ABCC10 ABCD3 ABCG1 ABHD10 ABHD14B ABHD15 ABHD16A ABHD3 ABHD6 ABHD8 ABITRAM ABTB1 ACACB ACAD9 ACADM ACADVL ACAP2 ACAT2 ACCS ACER2 ACLY ACOT1 ACOT11 ACOT7 ACSL3 ACSL4 ACTR1A ACTR2 ACTR3 ACTR6 ACYP1 ADAM10 ADAM15 ADAMTSL5 ADIPOR1 ADIPOR2 ADPRHL1 ADSS2 AEBP2 AFAP1 AFF4 AFG3L2 AFTPH AGAP3 AGFG1 AGRN AGTPBP1 AGTRAP AHCTF1 AIF1L AIFM1 AIG1 AJUBA AK1 AKAP10 AKAP11 AKAP12 AKAP13 AKR1B10 AKR1B15 AKR1C3 AKR7A2 AKR7A3 AKT1 AKTIP ALAS1 ALDH16A1 ALDH3A2 ALDH3B1 ALDH4A1 ALDH5A1 ALG10 ALG6 ALKBH1 ALOX5AP AMACR AMD1 AMMECR1 ANAPC13 ANGEL2 ANKFY1 ANKIB1 ANKMY2 ANKRD13B ANKRD13C ANKRD16 ANKRD17 ANKRD46 ANKRD50 ANKRD52 ANLN ANO6 ANO9 ANXA1 ANXA9 AP1G1 AP1M1 AP2M1 AP2S1 AP3B1 AP3M1 AP3S2 AP4E1 AP5M1 APBB3 API5 APLP1 APLP2 APMAP APOBEC3F APOE APOL2 APOL3 APOOL APP APTX AQR ARFGEF1 ARFIP1 ARG2 ARHGAP10 ARHGAP11A ARHGAP12 ARHGAP17 ARHGAP21 ARHGAP22 ARHGAP30 ARHGAP32 ARHGEF2 ARHGEF4 ARID4A ARK2C ARK2N ARL1 ARL13B ARL2 ARL2BP ARL5B ARL6IP1 ARL6IP4 ARL8B ARNT ARPP19 ARSB ASAP1 ASAP2 ASCC3 ASF1B ASIC1 ASMTL ASNS ASNSD1 ASPM ASXL2 ATAD1 ATAD2 ATE1 ATF1 ATF4 ATG12 ATG16L2 ATG2B ATG3 ATG4A ATG9A ATL2 ATMIN ATN1 ATOSA ATP11B ATP11C ATP1A1 ATP1B3 ATP2B1 ATP5F1D ATP5MC1 ATP5ME ATP5MF ATP6V0E2 ATP6V1A ATP6V1C1 ATP6V1H ATP8B1 ATP8B2 ATPSCKMT ATRX ATXN1 ATXN3 ATXN7L2 AZI2 AZIN1 BABAM1 BAD BAG5 BAIAP2 BASP1 BAZ1A BAZ1B BAZ2B BBC3 BBLN BBS10 BBS7 BBX BCAM BCAP29 BCAT2 BCCIP BCDIN3D BCKDHA BCL2L13 BCLAF1 BDKRB2 BEX3 BHMT BIN1 BIRC3 BIRC5 BIRC6 BIVM BKGD BLM BLOC1S6 BMP2 BMP8B BNIP2 BNIP3L BOD1 BOK BORA BPNT1 BPTF BRAF BRCA1 BRCC3 BRD10 BRD2 BRD8 BRPF1 BRPF3 BRWD3 BSG BTAF1 BTBD1 BTBD6 BTBD7 BTD BTF3 BUB1B BUD13 BZW1 BZW2 C11orf58 C18orf54 C19orf12 C19orf25 C1GALT1 C1orf210 C1orf35 C1orf53 C1orf74 C21orf58 C2CD5 C3orf38 C3orf62 C5orf34 C6orf136 C6orf89 CA13 CAB39 CAB39L CABIN1 CACNB3 CADM4 CALHM2 CALML3 CALR CAMK2G CAMK2N2 CAND1 CAPN2 CAPNS1 CAPRIN1 CAPZA2 CARD11 CARD19 CARHSP1 CARS1 CASC3 CASD1 CASP3 CATSPER2 CAVIN2 CBL CBR4 CBX2 CBX3 CBX4 CCDC106 CCDC138 CCDC18 CCDC184 CCDC3 CCDC43 CCDC47 CCDC59 CCDC88C CCDC91 CCDC97 CCDC9B CCNC CCNF CCNH CCNL1 CCNT2 CCP110 CCS CCT8 CD164 CD2AP CD46 CD58 CD82 CDAN1 CDC25C CDC40 CDC42BPA CDC5L CDC7 CDCA2 CDCP1 CDH24 CDK18 CDK2 CDK20 CDK5RAP1 CDK5RAP2 CDK5RAP3 CDKN2D CDKN3 CDR2L CDRT4 CDS2 CEBPZ CELSR2 CELSR3 CENPE CENPF CEP135 CEP164 CEP192 CEP55 CEP83 CERCAM CERS5 CES2 CETN2 CGB1 CHCHD1 CHCHD6 CHD1 CHD2 CHD6 CHEK1 CHKB CHM CHMP2A CHMP2B CHMP5 CHST7 CHTF18 CHUK CHURC1 CIAO3 CIAPIN1 CIPC CISD2 CKAP2 CKAP2L CKAP4 CKAP5 CLASP2 CLCA2 CLCC1 CLCN6 CLDN12 CLEC2D CLIC4 CLIP1 CLK1 CLPTM1 CLPX CLTA CLTC CLTCL1 CMAS CMTR1 CMTR2 CNN3 CNNM1 CNNM3 CNOT3 CNOT7 CNST CNTNAP1 CNTNAP3 CNTRL COCH COG1 COG3 COG6 COL16A1 COL18A1 COL5A1 COMMD4 COMMD7 COPB1 COPE COPG1 COQ10A COQ4 COQ6 COQ7 COQ8B CORO7 COX10 COX6B1 CPD CPE CPEB4 CPNE1 CPNE8 CPSF2 CPSF6 CPT1B CPT2 CRHR1 CRK CRYZL1 CSDE1 CSE1L CSNK1D CSNK1G3 CSNK2A2 CSNK2B CSPP1 CSRNP1 CSTF3 CTAGE6 CTBP1 CTBS CTC1 CTDSP1 CTR9 CTSB CTSH CUEDC1 CUEDC2 CUL2 CUL5 CWC22 CWC27 CXADR CXCL14 CYB561 CYB5D2 CYB5R1 CYB5R3 CYB5R4 CYBA CYBC1 CYGB CYP20A1 CYRIB CYTH1 DAAM1 DAGLA DAGLB DAPK3 DAPL1 DAPP1 DARS1 DBN1 DBNDD2 DCAF10 DCAF17 DCAF4 DCAF8 DCAKD DCK DCP1A DCP2 DCPH1 DCTN1 DDB1 DDIAS DDOST DDT DDTL DDX1 DDX18 DDX3X DDX46 DDX50 DDX54 DECR2 DEFB1 DENND10 DENND2B DENND4A DEPDC1 DEPDC1B DESI2 DGCR6 DHDDS DHPS DHRS11 DHTKD1 DHX29 DHX36 DHX38 DHX40 DIABLO DIAPH3 DICER1 DIP2A DIP2B DISP2 DKK3 DLAT DLD DLG1 DLGAP5 DLST DMAC2 DMAC2L DMAP1 DMTF1 DMWD DMXL1 DNA2 DNAAF9 DNAJA2 DNAJB14 DNAJB4 DNAJB9 DNAJC10 DNAJC13 DNAJC14 DNAJC18 DNAJC24 DNAJC30 DNAL4 DNER DNM1L DNMT1 DNMT3B DNPH1 DOCK1 DOCK7 DOCK8 DOLK DPH5 DPM1 DPP3 DPP7 DPP8 DRC4 DRD4 DSC2 DSC3 DSE DSG2 DST DTD2 DTNBP1 DTWD1 DTX3 DUOX1 DUS4L DUSP11 DXO DYNC1I2 DYNC1LI2 DYNC2LI1 DYNLRB1 DYNLRB2 DYNLT3 DYRK1B ECHDC1 ECHS1 ECM1 ECPAS ECT2 EDC3 EDC4 EDEM1 EDEM2 EDEM3 EED EEF1A2 EEF1D EFNA4 EFNB1 EFR3A EGFLAM EHBP1 EIF2A EIF2B4 EIF2S1 EIF2S3 EIF3A EIF3F EIF3J EIF3K EIF4G2 EIF4H EIF5 EIF5B ELAVL2 ELL ELMO2 ELOVL7 ELP3 ELP6 EMB EML4 EMP3 ENKD1 ENPP4 ENSA ENTREP1 ENY2 EOLA1 EOLA2 EPB41L2 EPDR1 EPHB2 EPHB4 EPN3 EPRS1 EPS15 EPS8L1 ERAL1 ERCC5 ERCC6L ERCC6L2 ERF ERI1 ERLIN2 ERP27 ESCO1 ETF1 ETFA ETFB EVI5L EVL EXOC1 EXOC4 EXOC5 EXOC6 EXOC7 EXOSC10 EXT2 F8A1 FAH FAHD1 FAHD2A FAM111A FAM117B FAM120A FAM133B FAM171A1 FAM177A1 FAM193A FAM217B FAM219A FAM241A FAM47E FAM91A1 FANCB FANCG FANCL FAR1 FARP1 FARS2 FASTK FASTKD3 FBH1 FBLN1 FBXL15 FBXL20 FBXO11 FBXO28 FBXO3 FBXO30 FBXO31 FBXO4 FBXO5 FBXW4 FBXW5 FCSK FEM1A FEM1C FER FEZ1 FEZ2 FGD1 FGD4 FGF18 FGFR1OP2 FGGY FHIP2A FIBCD1 FIBP FIG4 FIGNL1 FIZ1 FKBP14 FKBP1A FKBP3 FLOT1 FLVCR2 FLYWCH2 FNBP4 FNDC3A FNDC3B FOCAD FOLR3 FOXL2 FOXM1 FOXP1 FOXRED1 FOXRED2 FRYL FTL FUCA1 FUT4 FXR1 FXYD3 FYCO1 FYTTD1 FZD1 FZD2 FZD7 G3BP1 G3BP2 GAA GABPA GADD45G GAK GALK2 GALNS GALNT1 GALNT12 GALNT18 GALT GAN GAPDH GAS2L1 GATA2 GATAD2B GATD1 GATD3 GBA1 GBA2 GBF1 GBP3 GCA GCLC GDI1 GDI2 GET1 GFPT1 GGA3 GGH GGNBP2 GGPS1 GHITM GINS3 GIPC1 GIT1 GLDC GLI4 GLIPR2 GLMN GLO1 GLOD4 GLRX3 GMFB GNAI1 GNAI3 GNAQ GNG10 GNL1 GNL3 GOLGA3 GOLGA4 GOLGA5 GOLGA7 GOLPH3L GOLT1B GOPC GPAA1 GPAM GPBP1 GPC1 GPC4 GPC6 GPD2 GPR108 GPR143 GPR162 GPR87 GPRASP2 GPSM2 GRAMD2A GRAMD4 GRHPR GRINA GRIPAP1 GRK2 GRN GRPEL2 GSKIP GSTK1 GSTM1 GSTM2 GSTT1 GTF2F1 GTF2H4 GTF2H5 GTF3C1 GTF3C2 GTF3C3 GTF3C4 GTPBP8 H1-2 H2AC20 H3-3A HACD2 HACL2 HADHA HAPSTR1 HAUS8 HCAR3 HCN3 HDAC2 HDGF HDHD5 HEATR5A HEBP1 HEG1 HELLS HELQ HENMT1 HERC2 HERC4 HES1 HFE HGSNAT HIF1A HIF1AN HIGD2A HINFP HIP1 HIRIP3 HIVEP1 HIVEP2 HK1 HLA-C HLA-DMB HLA-DRB3 HLA-F HMG20B HMGB1 HMGCL HMGCS1 HMGN1 HMMR HMOX1 HNRNPA2B1 HNRNPC HNRNPDL HNRNPH1 HNRNPH2 HNRNPH3 HNRNPK HNRNPR HNRNPUL1 HOGA1 HOMER1 HOOK3 HOPX HOXD11 HPF1 HS3ST3A1 HSBP1 HSCB HSD17B10 HSP90AA1 HSPA13 HSPA1B HSPA4 HSPA4L HSPBAP1 HSPD1 HTRA2 HYCC1 HYDIN IBTK ICE1 ICE2 IDE IDH2 IDH3B IDI1 IDNK IFI27L2 IFI30 IFI6 IFIT3 IFIT5 IFITM2 IFITM3 IFNAR1 IFNE IFRD1 IFT122 IFT20 IFT57 IFT88 IFTAP IGF2BP2 IGF2BP3 IGFBP5 IGFLR1 IGSF3 IKBIP IL17D IL1RAP IL20RB IL22RA1 IL27RA ILF3 IMMP2L INAVA INCA1 INO80 INO80D INSIG2 INTS13 INTS2 INTS6 INTS7 INTS8 INTS9 INVS IP6K1 IP6K2 IPO13 IPO9 IQGAP1 IREB2 IRF2BP1 IRF5 IRF9 IRX3 IRX5 IRX6 ISM2 ISYNA1 ITCH ITFG1 ITFG2 ITM2B ITPKA ITPKB JADE2 JKAMP JMJD1C JPT1 KANSL3 KAT5 KAT7 KAT8 KATNA1 KATNAL2 KAZALD1 KBTBD2 KBTBD4 KBTBD6 KCNG1 KCNIP3 KCNJ15 KCTD1 KCTD13 KCTD21 KCTD3 KCTD9 KDELR1 KDELR3 KEAP1 KEL KGD4 KIAA0586 KIAA0825 KIAA0930 KIAA1549L KIF11 KIF14 KIF18A KIF20B KIF21A KIF27 KIF5B KIFC2 KITLG KLC4 KLF6 KLHDC10 KLHL12 KLHL20 KLHL35 KLHL36 KLHL8 KLHL9 KNL1 KNTC1 KPNA3 KPNA4 KPNB1 KRABD3 KRAS KREMEN2 KRIT1 KRT5 LACTB LAGE3 LAMA3 LAMA5 LAMP2 LAMP3 LAMTOR2 LAMTOR3 LAPTM4A LARP7 LARS1 LBR LCAT LCE1B LCLAT1 LCMT1 LCOR LDHA LDHB LDLRAP1 LEF1 LEMD2 LEO1 LGALS7 LGALS7B LGALS9B LHX2 LHX6 LIAS LIMK2 LIMS1 LIN54 LINS1 LLPH LMAN2L LMF2 LMNA LMO2 LOC102724197 LPAR2 LPAR6 LPCAT4 LRBA LRFN3 LRIG1 LRP3 LRPPRC LRRC1 LRRC20 LRRC37B LRRC40 LRRC42 LRRC47 LRRC49 LRRC58 LRRN2 LRSAM1 LSM14A LTA4H LTBP3 LTBP4 LTV1 LY6G5C LYPD1 LYPD5 LYPLA1 LYRM2 LYSMD3 LYSMD4 LZTFL1 LZTR1 M6PR MAB21L3 MACROH2A1 MACROH2A2 MAD2L1 MAD2L2 MADD MAEA MAL2 MALT1 MAMLD1 MAN1A2 MAN2C1 MANEAL MAP1S MAP3K11 MAP3K12 MAP3K20 MAP4K2 MAP7 MAPK1 MAPK13 MAPK3 MAPK6 MARVELD3 MAST3 MASTL MATCAP2 MATN3 MATR3 MB21D2 MBD3 MBIP MBNL1 MBNL2 MBOAT7 MBP MC1R MCM2 MCM4 MCM8 MEAF6 MED12 MED16 MED26 MED7 MELTF METAP1 METAP2 METTL14 METTL15 METTL17 METTL23 METTL2A METTL5 MFF MFGE8 MFN1 MGA MGAT1 MGRN1 MIB2 MICALL1 MICU1 MICU2 MIF MIF4GD MINDY3 MIPOL1 MIS12 MITF MKLN1 MLF2 MLLT11 MMAB MMADHC MMP15 MMS19 MMS22L MNS1 MNX1 MOB1B MOB4 MOCS1 MOCS2 MORF4L2 MOSPD2 MOSPD3 MPG MPHOSPH10 MPHOSPH9 MPPE1 MPST MRE11 MRI1 MRPL11 MRPL35 MRPL38 MRPL41 MRPL49 MRPL50 MRPL55 MRPL57 MRPS11 MRPS27 MRPS5 MSANTD2 MSANTD4 MSH2 MSH3 MSH6 MSI2 MSL3 MSN MSRB2 MSRB3 MTARC1 MTARC2 MTBP MTCL2 MTDH MTERF3 MTF2 MTFR1 MTFR2 MTIF2 MTIF3 MTM1 MTMR3 MTMR6 MTPN MTR MTREX MTRF1L MTX2 MTX3 MUC1 MUL1 MYL5 MYO18A MYO19 MYO1B MYO5A MYO5B MYO5C MYO6 MYO9B MYOF MYPOP N4BP2L2 NAA15 NAA16 NAA25 NAA35 NAA38 NAA50 NAA60 NABP2 NACA NADK NADK2 NAE1 NAGPA NAMPT NANOS3 NAP1L1 NAPA NAPRT NARS1 NAV2 NAXD NAXE NBN NCAPG NCAPH2 NCBP1 NCK1 NCKAP1 NCKAP5L NCOA6 NCOA7 NDC80 NDEL1 NDRG4 NDST1 NDST2 NDUFA13 NDUFA6 NDUFA9 NDUFAF1 NDUFB11 NDUFC1 NDUFS8 NEDD1 NEDD4 NEK1 NEK2 NEMP1 NENF NEO1 NET1 NFASC NFAT5 NFATC2IP NFE2L2 NFIA NGEF NIN NINJ1 NIPA1 NIPBL NIPSNAP1 NIT1 NKX3-1 NMD3 NME7 NMNAT1 NNT NOA1 NOAZFP NOL11 NOL8 NONO NOP58 NOXO1 NPAS1 NPC2 NPEPL1 NPHP4 NR2C1 NRIP1 NRSN2 NSA2 NSFL1C NSG1 NSRP1 NSUN6 NT5C3B NT5DC2 NTF4 NTN1 NUAK2 NUCB1 NUCB2 NUDT22 NUF2 NUFIP2 NUP107 NUP210 NUP214 NUP35 NUP54 NUP58 NUP98 NUS1 NUSAP1 NXF1 OAF OAS3 OBI1 OCEL1 OCIAD1 ODF2L OFD1 OGDH OLFM1 OLR1 OMA1 OOEP OPA1 OPA3 ORC1 ORC3 OSBPL3 OSBPL8 OSGEP OSGIN2 OSR2 OTUD4 OTUD6B OVGP1 OXSR1 P4HA1 P4HB P4HTM PAAF1 PABPC4L PAFAH1B3 PAIP2 PAK2 PALB2 PALLD PAN3 PANK4 PAOX PAPOLA PAQR3 PAQR7 PARD6A PARD6G PARP12 PARP14 PARP3 PARP6 PARPBP PARVA PATJ PATL1 PAX8 PAXBP1 PBK PCBD1 PCCB PCDH7 PCED1A PCF11 PCGF6 PCK2 PCM1 PCNT PCNX2 PCNX4 PCSK7 PCYOX1L PDCD10 PDCD7 PDCL PDE6D PDGFC PDK3 PDPK1 PDPR PDS5A PDS5B PEF1 PEPD PEX11G PEX16 PEX6 PGAP3 PGBD5 PGGT1B PGM2 PGM3 PGRMC1 PHACTR2 PHAX PHF12 PHF13 PHF14 PHF20L1 PHF3 PHKA1 PHKB PHLDA3 PHLDB1 PHLDB2 PHYH PI4K2A PI4K2B PICALM PIDD1 PIERCE1 PIEZO1 PIGA PIGG PIGK PIGN PIGQ PIGS PIK3C2A PIK3C3 PIK3CA PIN1 PIP4P1 PIP5K1C PITPNM1 PJA2 PKIA PKMYT1 PKN2 PKN3 PKP2 PLA2G15 PLAGL1 PLCB3 PLCG1 PLD6 PLEKHA1 PLEKHA3 PLEKHG6 PLEKHH3 PLEKHJ1 PLEKHM1 PLEKHM2 PLK4 PLOD2 PLP1 PLP2 PLPPR2 PLS1 PLS3 PLTP PLXNA1 PLXNB1 PMAIP1 PMEL PMS2 PNISR PNKP PNMA1 PNMA3 PNN PNPLA6 PNPO PNPT1 PNRC2 POC5 PODXL POLA1 POLD1 POLD3 POLDIP2 POLE POLH POLQ POLR1F POLR1H POLR2B POLR2J3 POMT1 POMT2 POMZP3 POT1 POU2F1 PPA1 PPARD PPFIBP1 PPHLN1 PPIA PPIC PPIG PPIL3 PPME1 PPP1CC PPP1R13L PPP2CA PPP2R1B PPP2R2A PPP2R3C PPP2R5C PPP3CA PPP4R4 PPP6R2 PPP6R3 PPWD1 PRADC1 PRDX5 PREPL PRKAA1 PRKAB1 PRKACB PRKAG1 PRKAR1A PRKCSH PRKCZ PRKDC PRMT7 PRMT9 PROSER1 PRP4K PRPF18 PRPF40A PRPF8 PRPS2 PRR14L PRRC1 PRRC2A PRRC2C PRRG1 PRRT3 PRXL2C PSAP PSAT1 PSD3 PSENEN PSIP1 PSMA1 PSMC6 PSMD10 PSME4 PSMF1 PSRC1 PTBP2 PTBP3 PTGR3 PTMS PTPN11 PTPN12 PTPN13 PTPN2 PTPN3 PTPN4 PTPN9 PTPRA PTRHD1 PURB PYCARD PYROXD2 QTRT1 R3HCC1 R3HCC1L RAB10 RAB11FIP2 RAB11FIP5 RAB15 RAB1A RAB1B RAB23 RAB24 RAB25 RAB2A RAB34 RAB3GAP1 RAB3GAP2 RAB6A RAB8B RABGAP1 RABGGTB RAD17 RAD51AP1 RAD54B RAD54L2 RAET1E RAET1G RAET1L RALA RALGAPA1 RANBP6 RAP1B RAP1GAP RAP1GAP2 RAP2C RAPGEF1 RAPGEF6 RAPH1 RASA1 RASEF RASL11A RASL11B RASSF1 RASSF5 RAVER2 RB1 RB1CC1 RBBP4 RBBP8 RBCK1 RBKS RBM10 RBM12 RBM18 RBM23 RBM25 RBM34 RBM4 RBM45 RBM7 RBP7 RBSN RC3H2 RDH5 RDX RECQL RECQL5 REEP2 REEP3 REEP5 RELCH REPS2 RER1 RESF1 REV1 RFC4 RFFL RFX7 RGMA RGPD2 RGPD8 RGS2 RHBDD2 RHBDF1 RHOBTB3 RHOC RHOT1 RHOT2 RIDA RIF1 RILPL1 RIMOC1 RIOK2 RIPOR1 RLF RMI1 RMND5A RMND5B RMP64 RNASEH2C RND3 RNF121 RNF13 RNF14 RNF141 RNF167 RNF168 RNF187 RNF20 RNF207 RNF26 RNF7 RNF8 RNFT1 RNGTT RNH1 RNMT RNPC3 ROCK1 ROGDI RPAP2 RPAP3 RPE RPL11 RPL22 RPL28 RPL34 RPL36AL RPL41 RPLP0 RPLP1 RPN1 RPP25 RPP25L RPRD1A RPS10 RPS11 RPS13 RPS15A RPS27 RPS6KA1 RPS6KB1 RPS6KC1 RPSA RPUSD3 RRM2B RSBN1 RSBN1L RSL24D1 RSRC1 RSRC2 RTCA RTKN RTL6 RTL8A RTL8C RTN4R RUFY1 RUFY2 RUNX3 RUSC1 RUSC2 RWDD3 RWDD4 RYBP RYK S100A11 S100A13 S100A4 S1PR5 SAE1 SALL2 SAMD1 SAMD5 SAMM50 SAP130 SAP30L SAR1B SARNP SARS2 SBDS SBF1 SCAF11 SCAMP1 SCAMP3 SCAND1 SCARA3 SCEL SCFD1 SCML2 SCYL2 SDCBP SDF2 SDHA SDHB SDK2 SEC11A SEC14L1 SEC22A SEC22B SEC24B SEC61G SEC63 SECISBP2L SELENON SELENOO SEMA3F SEMA4A SEMA4D SEMA4F SERBP1 SERINC1 SERPINB5 SERPINF1 SERTAD2 SET SETD2 SETX SEZ6L2 SF1 SF3A2 SF3B1 SF3B6 SFT2D1 SFXN5 SGO1 SGO2 SGSH SGSM1 SH2B1 SH3D19 SH3GLB1 SH3GLB2 SH3RF2 SHANK3 SHKBP1 SHMT1 SIDT2 SIL1 SIRPA SIVA1 SIX4 SIX5 SKA2 SKAP2 SKP1 SLC12A2 SLC12A8 SLC12A9 SLC19A3 SLC22A17 SLC22A5 SLC23A2 SLC25A10 SLC25A26 SLC25A29 SLC25A46 SLC25A6 SLC26A11 SLC26A6 SLC27A2 SLC27A3 SLC2A1 SLC2A10 SLC2A5 SLC2A9 SLC30A5 SLC30A7 SLC30A9 SLC31A2 SLC33A2 SLC35A3 SLC35A4 SLC35A5 SLC35B3 SLC35C1 SLC35E1 SLC35E4 SLC35F5 SLC38A1 SLC38A4 SLC38A5 SLC39A8 SLC41A3 SLC44A3 SLC45A4 SLC4A2 SLC50A1 SLC52A3 SLC61A1 SLC67A1 SLC68A1 SLC71A1 SLC71A2 SLC7A1 SLC7A6 SLC8B1 SLC9A2 SLCO2A1 SLF1 SLK SLMAP SLTM SLX4 SMAGP SMAP2 SMARCA4 SMARCA5 SMARCAD1 SMARCAL1 SMARCD1 SMC2 SMC3 SMC4 SMCO4 SMG1 SMG8 SMIM19 SMIM7 SMPD2 SMPDL3B SMTN SMYD4 SNAP29 SNAP47 SNAPC3 SNAPIN SNRK SNRPB2 SNRPD1 SNTA1 SNU13 SNW1 SNX11 SNX13 SNX16 SNX2 SNX21 SNX22 SNX29 SNX30 SNX6 SOCS3 SOCS4 SOD2 SOWAHC SOX21 SOX6 SOX9 SP110 SP2 SPAG1 SPAG9 SPATC1L SPATS2L SPCS3 SPDL1 SPG7 SPNS2 SPRTN SPTLC1 SPTSSB SPTY2D1 SRBD1 SRD5A1 SREBF1 SREK1 SRF SRP54 SRP72 SRP9 SRSF11 SRSF3 SRSF8 SS18 SS18L1 SSB SSBP4 SSR1 SSR2 SSR4 ST13 ST3GAL1 ST6GALNAC6 ST7L STAG1 STAM2 STAP2 STAT1 STAT5A STAU2 STC2 STK16 STK25 STK26 STK3 STOX1 STRADA STRN3 STUB1 STX4 STX5 STXBP5 SUCLA2 SUGT1 SULT1A1 SULT1A4 SUMF2 SWAP70 SYF2 SYNJ1 SYPL1 SYT15 SYT7 TACC1 TACO1 TACSTD2 TADA1 TADA2B TAF1B TAF1D TAF2 TAF6 TAF6L TAF9 TANK TAP1 TARDBP TARS1 TATDN1 TAX1BP1 TBC1D10B TBC1D15 TBC1D22B TBC1D31 TBC1D3F TBC1D7 TBK1 TCEA2 TCEAL3 TCERG1 TCF12 TCF7L2 TCIRG1 TDG TDP2 TECPR1 TEDC2 TEFM TENT4B TFAP2C TFDP1 TFDP2 TFE3 TFIP11 TGDS TGIF2 THAP10 THAP12 THAP6 THBS3 THOC1 THOC7 THRA THSD1 THUMPD1 THUMPD2 TIAL1 TIGD1 TIGD5 TIMM21 TIMMDC1 TINF2 TKFC TLE2 TLE5 TM2D1 TM9SF1 TM9SF2 TM9SF3 TMA7 TMC4 TMCO4 TMED5 TMED7 TMEM11 TMEM116 TMEM120A TMEM126B TMEM131L TMEM132A TMEM134 TMEM135 TMEM138 TMEM167A TMEM175 TMEM184C TMEM185A TMEM187 TMEM218 TMEM222 TMEM267 TMEM270 TMEM41B TMEM45A TMEM51 TMEM54 TMEM61 TMEM67 TMEM79 TMEM87A TMEM9 TMEM94 TMEM97 TMEM9B TMF1 TMLHE TMPRSS12 TMPRSS13 TMPRSS4 TMSB4X TMX1 TMX3 TNFRSF14 TNFRSF19 TNFRSF25 TNNT1 TNPO1 TOLLIP TOM1L1 TOMM20 TOMM70 TOP2A TOP3A TOPBP1 TOPORS TOR1AIP1 TOR1AIP2 TP53RK TP53TG3 TPGS2 TPI1 TPR TPRG1 TPRG1L TPST1 TPST2 TRAK1 TRAM1 TRAPPC13 TRAPPC3 TRAPPC6B TRIM37 TRIM45 TRIM6 TRIP11 TRIP12 TRMT10C TRMT11 TRMT2B TRNAU1AP TSEN15 TSEN34 TSN TSNAX TSPAN17 TSPAN31 TSPAN33 TSPAN4 TSPAN9 TSPO TSPYL2 TST TTC12 TTC17 TTC23 TTC9C TTLL4 TTPAL TUBD1 TUBG2 TUBGCP6 TUG1 TULP4 TUSC1 TUSC3 TUT1 TUT4 TUT7 TVP23B TWIST1 TXLNA TXNDC15 U2AF1L4 U2SURP UAP1 UBA2 UBA3 UBA5 UBA6 UBAC2 UBB UBE2J1 UBE2K UBE2L3 UBE2N UBE2V1 UBE2V2 UBE2W UBE2Z UBE3A UBL7 UBLCP1 UBN1 UBQLN2 UBR1 UBR2 UBR5 UBTF UBXN11 UBXN2B UBXN4 UCHL3 UEVLD UFM1 UFSP2 UGDH UGGT2 UGP2 UHRF2 UNC119B UNC93B1 UNK UPF2 UPF3A UPF3B UPK3B UPK3BL1 UQCC3 UQCR10 UQCRFS1 UQCRQ URB1 URI1 USO1 USP13 USP14 USP16 USP24 USP34 USP37 USP38 USP6NL USP8 USP9X UTP11 UTP14C VAC14 VAMP7 VBP1 VEZF1 VIRMA VKORC1 VOPP1 VPS13A VPS26A VPS29 VPS33B VPS35 VPS41 VPS4B VPS54 VPS72 VRK1 VRK2 VRK3 VTA1 VWA8 VWF WAC WAPL WAS WASHC1 WASHC2C WASHC5 WASL WDFY2 WDR18 WDR20 WDR36 WDR41 WDR44 WDR47 WDR48 WDR5 WDR7 WDR73 WDR90 WDR91 WFS1 WIPI1 WLS WRAP73 WRN WRNIP1 WTAP WWC1 WWOX WWP1 XAB2 XPNPEP1 XPO1 XPO4 XPOT XRCC6 XXYLT1 YES1 YME1L1 YOD1 YTHDC1 YTHDC2 YTHDF1 YWHAG YWHAQ YY1AP1 ZBED5 ZBTB17 ZBTB21 ZBTB25 ZBTB3 ZBTB33 ZBTB34 ZBTB39 ZBTB4 ZBTB43 ZBTB45 ZBTB6 ZC3H11B ZC3H12A ZC3H15 ZC3H3 ZC3H7A ZC3HC1 ZCCHC7 ZDHHC13 ZDHHC16 ZDHHC18 ZDHHC24 ZDHHC7 ZDHHC9 ZER1 ZFAND1 ZFAND6 ZFC3H1 ZFP90 ZFR ZFYVE16 ZHX2 ZIC2 ZMIZ2 ZMPSTE24 ZMYM1 ZMYM2 ZMYM4 ZNF106 ZNF142 ZNF143 ZNF146 ZNF16 ZNF160 ZNF175 ZNF195 ZNF197 ZNF200 ZNF211 ZNF212 ZNF219 ZNF22 ZNF226 ZNF23 ZNF266 ZNF28 ZNF296 ZNF324 ZNF326 ZNF343 ZNF365 ZNF367 ZNF383 ZNF398 ZNF407 ZNF425 ZNF428 ZNF45 ZNF460 ZNF512B ZNF518B ZNF526 ZNF559 ZNF579 ZNF580 ZNF594 ZNF613 ZNF614 ZNF621 ZNF629 ZNF641 ZNF653 ZNF664 ZNF672 ZNF69 ZNF691 ZNF721 ZNF74 ZNF75A ZNF761 ZNF766 ZNF770 ZNF776 ZNF784 ZNF800 ZNF805 ZNF816 ZNF823 ZNF84 ZNF841 ZNG1E ZNHIT1 ZNRF3 ZP3 ZRANB2 ZRSR2 ZSCAN25 ZSCAN26 ZSWIM3 ZSWIM5 ZUP1 ZW10 ZWILCH ZZEF1 ZZZ3
